Paper: PMC12277316
Source: Rummagene, which extracts columns of genes from supplementary tables. Genes are given as human symbols even where the study used another organism, and not in the table's order.

Column: fnins-19-1499214.nxml-Table_2-Gene_symbol
Genes (33): ANXA2 MYL9 GRM2 PLP1 EPB41L3 UGT8 SESN3 DGKG GSTM2 GRIA1 MBP GABRB1 GABRG2 AKR1B10 ALDH1A2 SHISA6 ANXA1 NR1I3 ORM1 ADCY5 CPNE4 PRKCG SYT2 MT-CO2 ANXA5 PDE10A CNIH2 PRKAG2 CPNE6 NR1I4 CPNE7 TAGLN GNAL

Column: Table_2.DOCX-1-Unnamed_0
Genes (7): PRKCG GRM2 PDE10A DGKG MT-CO2 GNAL GRIA1
